Paper: PMC9317246
Gene lists read by software from the paper's tables and supplementary files (Rummagene). Names were converted to human gene symbols, whatever the organism studied; row order is not kept.

Column: nutrients-14-02869.nxml--Pairs_of_Correlated_Parameters
Genes (6): TBXT, CXCL10, UCN, IL4, GPX3, TG

Column: nutrients-14-02869.nxml--Correlation_Weights
Genes (5): TG, UCN, IL4, CXCL10, GPX3
